Paper: PMC10235199
Source: Rummagene, which extracts columns of genes from supplementary tables. Genes are given as human symbols even where the study used another organism, and not in the table's order.

Column: glac223.nxml--Gene
Caption: a NanoDrop Spectrophotometer. cDNA was synthesized using candidate primers (Integrated DNA Technologies; Coralville, IA; **Table 1**)  A List of Forward and Reverse mRNA PrimersADIPOQAKT1, Protein kinase BB2MG6PCGLK, GlucokinaseGLUT2IL6INSRPI3KPPARGC1A, Peroxisome proliferator-activated receptor gamma coactivator 1-alphaTNFAUCP1
Genes (8): ADIPOQ, B2M, G6PC1, IL6, INSR, SLC2A2, TNF, UCP1
